Paper: PMC4054884
Gene lists read by software from the paper's tables and supplementary files (Rummagene). Names were converted to human gene symbols, whatever the organism studied; row order is not kept.

Column: gb-2013-14-12-r137.nxml--Gene_symbol
Caption: considered stable. The same procedure was also applied to the gene expression data (Table **6**)  CpG sites in liposarcoma subtypesCDKN2AALDH1A3NNATCD36GPD1SHANK2ELF5EFEMP1
Genes (8): GPD1 CDKN2A CD36 SHANK2 ELF5 NNAT EFEMP1 ALDH1A3

Column: gb-2013-14-12-r137-S1.xlsx-Table_S6-ENSG_ID_1; gb-2013-14-12-r137-S1.xlsx-Table_S10-Unnamed_52
Caption: methylation status of a collection of 80 primary and untreated high-grade STSs (Additional file **1**)  Additional file 1: Table S1 Patient characteristics. Summary of clinical and molecular characteristics of the 80 primary sarcoma samples analyzed (NA, not available). Table S2. Cell line characteristics. Summary of the sarcoma cell lines analyzed in this study. (ATCC, American-type culture collection; PS, penicillin/streptomycin). Table S3. Classification performance. Table S4. Bootstrapping. Table S5. PAM classification. Table S6. Set of 216 CpG sites. Table S7. Beta values of the selected set/all CpGs. Table S8. Correlation with gene expression. Table S9. Cluster comparison. Table S10. Comparison of cluster versus fat methylation. Table S11. Comparison of cluster versus fat gene expression. Table S12. Cell line classification. Table S13. Primer sequences for pyrosequencing and qPCR. (Btn, biotin)  Click here for file
Genes (186): CYBA FBLN1 FAM193A TTC12 ADGRG3 NRG1 BCAT2 TCF20 PLIN1 WT1 HPDL RFX4 MEST WDR93 NTNG2 FAM124B CDH1 LRAT GRIK2 NMRK1 TSPAN13 TRIM58 MSX1 RAX2 GDF7 STC2 IMP4 SEL1L3 ALDH1A3 PIGH SP2 MIF SOX7 ADCY7 SOCS1 TMEM106A TRIM38 TYMP DACT3 TFAP2D SLC38A1 COL14A1 MLH3 LDB3 TNS3 CD22 TUBGCP4 TP73 P4HA2 CD9 MST1R TMEM45B PTPN22 HAPLN2 RWDD2B SOCS3 MAMDC2 ARHGEF3 CHLSN CNTFR ISYNA1 CDH3 ARHGEF4 DMRT2 ASIC4 NNAT WRN VGF ATP8A2 CCND2 MNX1 PTGER3 CELF2 FBXO39 CDK3 CMTM2 C3orf52 HOXD12 RNF39 PLCD1 EIF4G3 JPH4 COXFA4L3 WIF1 CPT1C FGFR3 BPIFB3 ZNF217 ELF5 CLXN FOXE3 CNMD SATB1 IRAK3 TBCD BNC1 PID1 ACSM3 IL1B CYB5R2 PHOX2B PYROXD2 SQOR ACD SCT KCNAB3 TMEM59L FBLN2 PYCARD SPG11 MLNR SLPI CEP85L PHLDA2 ARL13B WSB2 TACSTD2 EVA1A OGDHL RABGAP1 CDKN2A PLEKHN1 APOBEC3D BTG4 MCM5 KCNQ1 ZNF512B VHL PIWIL1 GNMT DOCK6 USP54 FABP3 PDGFRA EVI2A BSG CORO2B PTEN RARRES1 UBA7 VIPR1 CHAD GRIK3 DUSP2 PLPP2 SLC6A6 NFXL1 STEAP4 SCGN CD14 PRR5 ACOT4 CORIN DPM1 CLIC6 GPD1 BRCA1 CCND1 SNX9 TMEM71 GIMAP1 MICALL2 CPB1 P2RX4 MYO3A EFEMP1 CFAP91 CD36 TNFRSF18 VSTM2L TMEM139 LIPC SPEG CLDN6 RASA4 MB UTS2R APCDD1L SHANK2 SLC27A6 NBEA SETX TBC1D5 KL HSPB3 DIP2C

Column: gb-2013-14-12-r137-S1.xlsx-Table_S6-gene_symbol_1; gb-2013-14-12-r137-S1.xlsx-Table_S10-Unnamed_53
Genes (174): TNS3 LDB3 IL1B SOCS3 SCGN SHANK2 RWDD2B FAM193A TACSTD2 MSX1 GIMAP1 DUSP2 HOXD12 ADGRG3 CORIN SETX EVI2A BTG4 ADCY7 SNX9 TMEM45B PLEKHN1 JPH4 RFX4 ACSM3 GNMT DPM1 BNC1 KCNAB3 CLXN MLH3 LRAT PYROXD2 CHAD MCM5 BSG RARRES1 DACT3 CD36 HSPB3 CELF2 NBEA ARHGEF4 CNTFR WT1 RNF39 MICALL2 MYO3A CDH3 FABP3 SOCS1 MB MLNR GDF7 CYB5R2 PYCARD WDR93 NNAT TBC1D5 SLC6A6 ARL13B VSTM2L COL14A1 FGFR3 CCND1 ACD MEST CPT1C EVA1A KL UBA7 SEL1L3 HAPLN2 NTNG2 CNMD NFXL1 ARHGEF3 ASIC4 PDGFRA PIGH VIPR1 TMEM106A SLPI GRIK3 FBXO39 SATB1 ZNF217 SPEG IRAK3 WRN APCDD1L PHLDA2 SP2 NRG1 PTPN22 BRCA1 EIF4G3 SQOR P4HA2 CD9 TMEM71 LIPC TUBGCP4 CLDN6 IMP4 GPD1 ZNF512B PIWIL1 VHL CDKN2A TP73 STEAP4 TSPAN13 TRIM38 SOX7 KCNQ1 TFAP2D RABGAP1 FBLN1 PRR5 CD22 ISYNA1 CORO2B ALDH1A3 SLC27A6 MST1R FOXE3 PHOX2B DMRT2 CMTM2 P2RX4 TBCD UTS2R FBLN2 DOCK6 TRIM58 CDH1 MNX1 PLPP2 CLIC6 TNFRSF18 WSB2 TMEM139 STC2 SCT GRIK2 OGDHL ATP8A2 PTGER3 USP54 HPDL SLC38A1 SPG11 CCND2 CYBA EFEMP1 TCF20 MAMDC2 BCAT2 H3C15 ELF5 DIP2C TMEM59L WIF1 TYMP FAM124B RAX2 TTC12 CD14 PID1 CPB1 PLCD1 VGF PLIN1

Column: gb-2013-14-12-r137-S1.xlsx-Table_S6-ENSG_ID_2; gb-2013-14-12-r137-S1.xlsx-Table_S10-Unnamed_55
Genes (25): MAB21L1 TEN1 ZSCAN29 FIP1L1 ANGPTL8 MOCS3 PLN MFSD1 FBN2 GPR146 KLLN APOBEC3C OSTF1 DNPEP PARD6A LTO1 ZNF750 GPR21 BLCAP ACSF2 PEX11A PURG NF1 SPATA12 RASA4B

Column: gb-2013-14-12-r137-S1.xlsx-Table_S6-gene_symbol_2; gb-2013-14-12-r137-S1.xlsx-Table_S10-Unnamed_56
Genes (21): ACSF2 BLCAP PEX11A ZSCAN29 GPR21 MOCS3 FIP1L1 ZNF750 GPR146 LTO1 MAB21L1 FBN2 SPATA12 PURG DNPEP NF1 PARD6A OSTF1 RASA4B PLN MFSD1

Column: gb-2013-14-12-r137-S1.xlsx-Table_S8-Gene_Symbol
Genes (54): UBA7 KCNAB3 ZNF750 SATB1 BLCAP MST1R TTC12 PLIN1 PTPN22 CLXN GRIK2 SEL1L3 ELF5 RABGAP1 ADGRG3 PYROXD2 PTGER3 PYCARD CDKN2A FAM124B CD36 DMRT2 EVI2A SHANK2 HAPLN2 WT1 CPT1C P2RX4 SOX7 COXFA4L3 PLN TSPAN13 ALDH1A3 SPEG NNAT GPD1 ZNF217 TMEM139 MICALL2 LDB3 FBLN2 DACT3 ZNF512B GPR21 ARHGEF4 EFEMP1 TRIM38 APCDD1L COL14A1 CELF2 VHL TMEM71 PDGFRA HSPB3

Column: gb-2013-14-12-r137-S1.xlsx-Table_S8-ENSG_ID
Genes (55): RABGAP1 PTPN22 CDKN2A ELF5 PTGER3 ADGRG3 DACT3 TMEM71 WT1 SPEG DMRT2 CPT1C TTC12 ZNF750 GRIK2 TSPAN13 ALDH1A3 BLCAP CD36 TRIM38 GPR21 TMEM139 NNAT ZNF217 CELF2 MICALL2 PLIN1 ARHGEF4 COXFA4L3 SOX7 PDGFRA UBA7 MST1R SHANK2 COL14A1 SEL1L3 EVI2A HAPLN2 LDB3 ZNF512B KCNAB3 CLXN PYROXD2 GPD1 PYCARD VHL APCDD1L FBLN2 HSPB3 EFEMP1 FAM124B SATB1 ACSF2 P2RX4 PLN

Column: gb-2013-14-12-r137-S1.xlsx-Table_S11-Unnamed_1
Genes (201): TUBGCP4 SEL1L3 USP54 WSB2 CFAP91 LTO1 TFAP2D SP2 BPIFB3 VIPR1 KCNQ1 PTGER3 PYROXD2 ARHGEF4 IMP4 MNX1 CDKN2A BSG FABP3 GPR21 MST1R SQOR DOCK6 ATP8A2 DMRT2 CPT1C MAB21L1 NRG1 CD22 ZSCAN29 MLNR HSPB3 CORO2B CD14 PLCD1 CNTFR WIF1 GRIK3 CLXN BNC1 FBLN2 ARL13B SLPI ADGRG3 WRN RFX4 NMRK1 ZNF750 SHANK2 CLIC6 POLR2J3 C3orf52 TMEM59L TMEM45B ADCY7 SLC27A6 CMTM2 PARD6A CYBA ELF5 EFEMP1 GNMT SCT ASIC4 ZNF512B ACSM3 KCNAB3 FAM124B ALDH1A3 VHL SATB1 OSTF1 TNFRSF18 NFXL1 FOXE3 PLPP2 EVA1A TP73 IRAK3 CD36 FGFR3 SOCS1 PHOX2B APCDD1L TCF20 CNMD ISYNA1 BTG4 GPD1 FIP1L1 KL TNS3 BRCA1 MSX1 COXFA4L3 PLEKHN1 TACSTD2 PDGFRA SPG11 ACOT4 GIMAP1 PLN UBA7 IL1B FBN2 WT1 TMEM71 SETX TRIM38 PYCARD MFSD1 PHLDA2 HOXD12 EVI2A NNAT SLC6A6 CELF2 PTEN DPM1 MYO3A PURG HPDL CLDN6 JPH4 ARHGEF3 GDF7 WDR93 COL14A1 EIF4G3 ACD SCGN TBCD SLC38A1 DNPEP NBEA SNX9 RARRES1 RABGAP1 DUSP2 MCM5 BCAT2 STC2 TRIM58 HAPLN2 TTC12 CD9 RASA4 DACT3 ARHGAP8 CCND2 CORIN CEP85L SPEG P2RX4 TMEM139 NTNG2 SOX7 RWDD2B MB LDB3 MEST RAX2 TBC1D5 PIWIL1 LRAT PEX11A VGF PLIN1 CHAD VSTM2L STEAP4 CPB1 PIGH CCND1 MOCS3 P4HA2 GPR146 ZNF217 DIP2C TSPAN13 MICALL2 MLH3 OGDHL BLCAP SPATA12 UTS2R FBXO39 NF1 CHLSN CDH1 FBLN1 CDH3 PTPN22 LIPC PRR5 PID1 CYB5R2 FAM193A GRIK2 MAMDC2 SOCS3

Column: gb-2013-14-12-r137-S1.xlsx-Table_S11-Unnamed_3
Genes (202): TMEM45B PDGFRA MNX1 DUSP2 PTGER3 SATB1 BNC1 VHL BLCAP VGF CDH1 ACOT4 PLN DOCK6 APCDD1L CPB1 SLC27A6 CHLSN TUBGCP4 CD22 RARRES1 FBLN1 PYROXD2 TMEM59L CYBA PLCD1 RFX4 SOCS3 HPDL PTPN22 CMTM2 NTNG2 BCAT2 SPG11 SLC6A6 CNMD PHLDA2 USP54 TCF20 UTS2R PYCARD MFSD1 MEST SNX9 SHANK2 FAM193A P2RX4 DIP2C FBN2 WT1 ADCY7 TMEM71 BRCA1 ADGRG3 SPEG C3orf52 PID1 GPR146 OSTF1 MLNR CCND2 IMP4 RWDD2B ACSM3 MAB21L1 RASA4 SQOR MST1R MLH3 KL PURG TBC1D5 GPD1 TMEM139 CD14 ZNF512B ACD LRAT HAPLN2 DPM1 NFXL1 PLEKHN1 CORO2B SCGN TNS3 BTG4 FGFR3 ARL13B SOX7 FIP1L1 PLIN1 MSX1 DACT3 GDF7 CHAD SOCS1 BPIFB3 GIMAP1 WDR93 RAX2 PIGH TBCD CDH3 BSG KCNQ1 ZSCAN29 VIPR1 KCNAB3 DNPEP NBEA ISYNA1 RABGAP1 EFEMP1 ALDH1A3 EVI2A CORIN IL1B ASIC4 GRIK3 CLIC6 MAMDC2 TRIM58 STC2 WRN ANGPTL8 MCM5 PTEN TACSTD2 PARD6A TYMP DMRT2 PIWIL1 NRG1 NMRK1 MICALL2 CNTFR CLXN WIF1 TSPAN13 SP2 ZNF750 STEAP4 FBLN2 TFAP2D PHOX2B LTO1 ZNF217 CYB5R2 GRIK2 SETX CPT1C PRR5 COXFA4L3 ELF5 CD9 FOXE3 CLDN6 CDKN2A NNAT CD36 SEL1L3 FAM124B JPH4 HSPB3 ACSF2 MYO3A LIPC PLPP2 ATP8A2 P4HA2 PEX11A MB FBXO39 EIF4G3 CFAP91 OGDHL MOCS3 GNMT HOXD12 TTC12 UBA7 TNFRSF18 EVA1A ARHGEF4 NF1 GPR21 SLPI VSTM2L CCND1 SCT ARHGEF3 TP73 FABP3 CELF2 SLC38A1 LDB3 COL14A1 SPATA12 IRAK3 WSB2 CEP85L TRIM38
